Source: Rummagene, which extracts columns of genes from supplementary tables. Genes are given as human symbols even where the study used another organism, and not in the table's order.

Genes (266): A2M, ABCA1, ABCA6, ABCA8, ABCA9, ABCC3, ACAN, ACKR3, ACVR2A, ADAMTS5, ADARB1, ADGRG1, ADIRF, ALPL, ANGPTL2, ANKRD37, ANLN, APOD, ARHGAP28, ASPM, ATF5, ATP2B4, AURKA, AURKB, BIRC5, BNIP3L, BUB1, C11orf87, C1QTNF1, C1R, C1S, C3, CCL2, CCL8, CCN5, CCNA2, CCNB2, CCND2, CCNE2, CCPG1, CD24, CD302, CDC20, CDC25A, CDC45, CDCA2, CDCA3, CDCA5, CDCA8, CDKN2B, CDKN3, CENPA, CENPE, CENPF, CENPM, CEP55, CFB, CFD, CH25H, CHI3L1, CKAP2L, CKS2, COL15A1, COXFA4L2, CPE, CREG1, CRIP1, CRISPLD2, CSPG4, CTSF, CXCL1, CXCL16, CXCL2, CXCL5, CXCL6, CXCL8, CYP26B1, DAAM1, DCN, DDIT4, DEPDC1, DEPP1, DHRS3, DLGAP5, DPT, DPYSL4, DRAM1, ECM2, EGR2, EPAS1, EPSTI1, ESM1, F2RL2, FABP5, FAM180A, FAM20A, FBLN1, FBXO32, FCGRT, FGF5, FGF9, FMOD, FNDC1, FOXM1, GAA, GAS1, GBP2, GDF15, GINS2, GJA1, GPNMB, GPSM2, HFE, HHIP, HJURP, HLA-B, HLA-F, HMGA1, HMMR, HNMT, HSD11B1, ICAM1, IER3, IFI6, IFIH1, IFIT2, IFIT3, IFITM1, IL1B, IL20RB, IL6, IRS2, ITGA11, JAM2, KIF11, KIF20A, KIF20B, KIF23, KIF4A, KIFC1, KLF9, KNTC1, LAMA4, LMCD1, LRATD2, LUM, MAD2L1, MALL, MAMDC2, MAN1C1, MCM2, MDK, MELK, MFAP4, MKX, MME, MMP1, MMP11, MOCOS, MSC, MUC1, MX1, MX2, MXI1, MXRA5, MYH11, NCAPG, NEFM, NFKBIZ, NNMT, NOX4, NRCAM, NUF2, NUSAP1, OAS2, PALM, PBK, PCLAF, PCMTD1, PDGFD, PDPN, PENK, PIM1, PIMREG, PLA2G2A, PLAAT4, PLEK2, PLK4, PLSCR4, PLTP, PLXDC2, PLXNB1, PMEPA1, PODXL, POLQ, POSTN, PRC1, PTGDS, PTGFRN, PTPRE, PTTG1, RACGAP1, RAD51AP1, RARRES1, RARRES2, RASD2, RDH10, RRM2, RSPO3, S100A4, SACK1D, SCARA3, SCUBE3, SERPINA3, SERPINF1, SERPING1, SEZ6L2, SFRP2, SFRP4, SLC15A3, SLC22A3, SLC25A24, SLC39A8, SLC40A1, SLIT3, SOD2, SORBS2, SOX4, SPC24, SPON1, STMN1, STMN2, SULF2, SVEP1, SYBU, TACC3, TCTN1, THBD, THBS2, THBS3, TK1, TM4SF1, TMEM106C, TMEM140, TMSB15A, TNFAIP2, TNFAIP6, TNS3, TOP2A, TPD52L1, TPX2, TRIB3, TRIP13, TROAP, TSHZ2, TTK, TUFT1, TXNIP, UBE2C, UHRF1, VEGFA, VWA8, XAF1, XPNPEP2, ZSWIM4, ZWINT
Column: pone.0083363.s001.doc-0-Unnamed_0
Caption: cultured for 7 days. Among 47,323 genes analyzed, 279 differentially expressed genes were detected (**Table S1**)  List of genes that were differentially expressed in MSCs harvested at high cell density (CC2 MSCs, ∼90% confluence) relative to low cell density (CC1 MSCs, ∼50% confluence) from three donors. Fold changes indicate gene expression differences between MSCs harvested at high cell density (CC2 MSCs, ∼90% confluent) and at low cell density (CC1 MSCs, ∼50% confluent). Viable second-passage AT-MSCs plated at 200 or 5,000 cells/cm2 were incubated for 7 days to approximately 50% confluence or 90% confluence, respectively. Positive values indicate higher expression and negative values indicate lower expression, in MSCs harvested at high cell density relative to low cell density. p<0.05.(DOC)  Click here for additional data file

Genes (33): ASPM, AURKA, AURKB, BUB1, CCNA2, CCNB2, CCNE2, CDC20, CDC25A, CDC45, CENPE, ESM1, FGF5, FOXM1, GINS2, KIF11, KIF20A, KIF20B, KIF23, KIFC1, MAD2L1, MCM2, NCAPG, NUF2, PRC1, PTTG1, RACGAP1, RASD2, TOP2A, TPX2, TTK, UBE2C, UHRF1
Column: pone.0083363.s003.doc-0-Unnamed_0
Caption: highly expressed in BM-MSCs harvested at low density similar to the data from AT-MSCs (**Table S3**)  Differentially expressed cell proliferation-associated genes in BM-MSCs, cultured to low or high density, as determined by microarray analysis. Viable second-passage BM-MSCs plated at 200 cells/cm2 (CC1 MSCs) or 5,000 cells/cm2 (CC2 MSCs) were incubated for 7 days, by which time they reached ∼50% or ∼90% confluence, respectively. After harvesting, mRNA from pooled samples of BM-MSCs was used in the microarray analysis. Microarray data were filtered by applying two criteria for significance, P<0.05 between culture conditions. n.d, not detected.(DOC)  Click here for additional data file

Paper: PMC3882209
